Paper: PMC3443675
Gene lists read by software from the paper's tables and supplementary files (Rummagene). Names were converted to human gene symbols, whatever the organism studied; row order is not kept.

Column: 1471-2164-13-325-S1.xls-Lupus-Original_GeneName
Caption: lymphoblastic leukemia [39], diagnosis of systemic lupus erythematosus [40], and prognosis of breast cancer [4**1**]  Additional file 1Description of data: List of all seed genes using various IDs in all three case studies. The highlighted columns are the input gene ID at atBioNet  Click here for file
Genes (36): CCL2, CCL3, CCR1, CD163, CDKN1A, CDKN1C, CXCL8, DUSP1, EP300, FCGR1A, FCGR2A, FCGR2B, FOS, IFI35, IFIT1, IFIT3, IFITM1, IL1B, IL1R2, IL1RN, JUN, MAP2K3, MAP2K6, MX1, NFAT5, NFKBIA, OAS1, PRKACA, PRKACB, SLPI, SMAD3, SOCS1, SOCS3, STAT1, STAT2, TRA

Column: 1471-2164-13-325-S1.xls-Breast_cancer-Original_GeneName
Genes (50): AP2B1, BBC3, CCN4, CCNE2, CDC42BPA, CDCA7, CENPA, CMC2, COL4A2, DCK, DIAPH3, DTL, ECI2, ECT2, ESM1, EXT1, FGF18, FLT1, GMPS, GNAZ, GRHL2, GSTM3, IGFBP5, LETMD1, LIN9, MCM6, MMP9, MS4A7, MTDH, MYRIP, NDC80, NMU, ORC6, OXCT1, PALM2AKAP2, PRC1, RAB6B, RFC4, RTN4RL1, RUNDC1, SCUBE2, SERF1A, SLC2A3, STK32B, STMN1, TGFB3, TMEFF1, TSPYL5, UCHL5, ZNF385B

Column: 1471-2164-13-325-S2.xls-Sheet4-Gene_Name
Caption: many genes found in the second module (Figure 3B), including ETS1, STAT6, VDR, and TYK**2**  Additional file 2The 14 literature-identified potential SLE biomarkers in case study 2  Click here for file
Genes (14): CXCR4, ETS1, GADD45A, HDAC1, IL1A, JAK2, JUNB, MMP2, PCNA, STAT4, STAT6, SUMO4, TYK2, VDR
